Paper: PMC5072127
Gene lists read by software from the paper's tables and supplementary files (Rummagene). Names were converted to human gene symbols, whatever the organism studied; row order is not kept.

Column: v1.xml-Table_1-Ensembl_ID; v1.xml-Table_1-HGNC_symbol
Genes (18): ATP6V1C2, ENO3, C3, SNX22, TGFBR1, ZSWIM4, EPHA2, PAMR1, TFPI2, SH3D19, NGF, TUBB2B, PRG4, BEST1, HBEGF, MRNIP, ATG10, PPRC1

Column: v1.xml-Table_2-Ensembl_ID; v1.xml-Table_2-HGNC_symbol
Genes (80): FSTL1, AHRR, LDLR, SH3D19, MAP1B, KIAA1217, RARRES1, ABCC3, TRAPPC10, MGLL, DYSF, BTG2, SAMD4A, GDF15, KLF6, ETS2, ABI3BP, TNFRSF21, TUFT1, LIMS2, KIRREL3, IRS1, COL8A1, CORO1C, GGT5, SMURF2, PDLIM7, VCL, MYL9, HMGCS1, TFPI2, SERPINE2, WFDC2, C1R, WDR62, CASP4, TAGLN, S100A2, C1QTNF1, LHFPL6, CREB5, CD14, TNFSF10, SLPI, IDI1, TGFBR1, SDC4, CTIF, ATP6V1C2, MAMLD1, BEST1, TUBB2B, NACAD, CSRP1, TGM2, KRT17, ABCG1, LAMA4, LY6E, TGFBI, APOE, PCSK7, TPM1, FASN, ERBIN, TIMP1, OAS1, XPO6, GPX3, C1S, PLK2, MYADM, PCSK9, TPCN1, PAMR1, INSIG1, C3, SOCS3, HMGCR, FLI1

Column: v1.xml-Table_4-Ensembl_ID; v1.xml-Table_4-HGNC_symbol
Genes (43): ZSWIM4, ADD3, PCSK9, PAMR1, CLU, C1RL, MIDN, SERPINE1, ANKRD1, CA9, CFI, EPHA2, NDRG1, PRUNE2, PHLDA2, LIF, C1R, NPR3, PDE1C, TAGLN, EFNA1, L1CAM, LY6E, BNIP3, ADAM33, PABPC1, C4B, NFE2, CD70, KIRREL3, NOG, HBEGF, CHAC1, SRF, TUBB2B, COL8A1, CCNG2, SPRY4, GRAMD2B, DUSP5, WFDC2, IL18, ENC1

Column: v1.xml-Table_15-GO_0005912_adherens_junction
Genes (45): PLAU, JAG1, TGM2, GPI, HMGCR, ZYX, CCN1, ROBO1, ZFP36L1, TJP1, DHCR7, BCAR1, DLC1, SPTAN1, SC5D, IL1B, LSS, LIMA1, ENAH, LOX, JUNB, LMO2, VEGFC, NF2, LAMA4, TGM1, SDC4, SQLE, NSDHL, ANGPTL4, ANPEP, NECTIN2, FERMT2, VCL, MVD, APOE, IDI1, ACTN1, MYH9, DHCR24, FDPS, LIMS2, HMGCS1, JUN, PKP2
